Source: Rummagene, which extracts columns of genes from supplementary tables. Genes are given as human symbols even where the study used another organism, and not in the table's order.

Genes (33): ABO ATP1B4 BCL2L1 CBFA2T2 CD24 CLEC2B CNR1 CPA3 CSRP2 CXCR4 CYP1B1 CYP39A1 DACH1 DKK2 EFNB2 EPHA7 GATM GULP1 HMG20B HRH4 IL7R KCNK1 KHDRBS3 MAFB MBD4 MMP7 NRF1 PASK PEG10 PMCH SEMA3G TAF1A THSD1
Column: pone.0030982.pdf-0-Gene_symbol

Paper: PMC3264645
